Paper: PMC13750346
Source: Rummagene, which extracts columns of genes from supplementary tables. Genes are given as human symbols even where the study used another organism, and not in the table's order.

Column: MGG3-14-e70329-s001.docx-0-Gene_name
Genes (29): IRF7, CXCL10, IFIT3, OASL, OAS3, IFI44L, USP18, IFI30, LY6E, ISG15, SIGLEC1, IFI6, OAS2, RIGI, OAS1, SOCS1, IFI27, HERC6, GBP1, IFIT5, HERC5, RSAD2, IFIT2, SPATS2L, MX2, LAMP3, IFI44, IFIT1, GAPDH
